Paper: PMC10837345 (part 3 of 3)
Gene lists read by software from the paper's tables and supplementary files (Rummagene). Names were converted to human gene symbols, whatever the organism studied; row order is not kept.

Column: ADVS-11-2304421-s012.xlsx-C8-TF
Genes (128): NR2F1, SPIB, GLI2, FOXP2, HES4, INSM1, TBX2, YY2, CCDC25, ASCL1, LHX9, LMX1A, ZBTB7A, HOXA5, PITX1, ZBTB20, DHX36, NFE2L3, TLX3, HOXC9, HOXB8, SMAD7, HOXC8, POU2F2, KLF9, ZNF136, H2AZ1, PRRX2, DAB2, EBF1, MSX2, LUZP2, FOXA1, HMGB2, TFF3, RFX2, EN1, GLIS3, HES5, IRX3, CELF4, SHOX2, HOXB2, ZBTB18, HDX, MYRF, HOXB9, EGR2, MEF2C, ONECUT2, HSPA5, FOXB1, ANXA1, RUNX3, CD59, ZNF816, MAFB, ONECUT1, EBF3, FOXJ1, FOS, RORB, EOMES, NHLH2, ZNF502, RBMS1, PUM3, ZNF773, CEBPZ, HOXB5, ID2, ASCL2, PITX2, POLR3G, HMGB1, HOXC5, EGR1, HOXC6, ISL1, TLX1, HAND1, NHLH1, TCF21, IRF9, PHOX2B, ZIC4, PAX7, ID1, SRBD1, MYB, H2BC15, IRX4, HMX1, FGF19, PHLDA2, DDIT3, PRNP, CDX2, ATOH7, TFAP2A, HOXB6, TAGLN2, HEYL, POU4F2, ARID5B, POU3F2, ATF3, NKX2-1, HOXB7, TIMM8A, MRPL1, GATA3, HES1, HIC1, TFAP2B, PLAG1, EPAS1, HES6, PTF1A, SOX10, MSX1, SOX18, SOX4, ERG, TCF24, NR4A2, LHX1, RFX4

Column: ADVS-11-2304421-s012.xlsx-C8-target
Genes (1223): CLDN5, GSTA2, MOXD1, SPDYA, RBM47, CPXM2, TIMP1, MFAP2, HSPA1A, TMEM14C, VRK2, COL23A1, FABP4, NEFM, IL1A, PPP1R17, CD46, CYP1B1, CARD16, CD59, CACNA2D1, HELLS, SNCG, ECT2, SDC2, SCGN, AHNAK, HGF, SKOR1, C1orf53, BUB1, GOLIM4, SGMS2, AURKA, UNC5B, FSTL1, CYSLTR1, SIDT1, PRSS12, FSTL5, SREK1IP1, MATN1, POU2F2, SCG2, APOB, CDCA3, COL5A2, SMOC2, XPA, PTPRZ1, L3MBTL2, GRAMD2B, H3C4, NPY, COCH, ACKR3, IFI30, ANKRD66, ITPR2, CCDC171, IQGAP1, COL1A1, IL6ST, F5, ITM2A, TSHZ2, PTCHD1, DPPA4, C1QL3, CCDC122, MAB21L1, MAN2A1, TTR, MSMO1, CENPQ, C5orf46, C1orf35, EPSTI1, NR4A2, NTS, CD9, NRCAM, IQSEC3, FBXO48, TUBA4B, HOXB9, SLC5A3, EPAS1, CCNL1, NDST4, RPS27L, FLT1, CRYM, POU3F2, SEC62, KRTCAP3, COL5A1, SLC35F5, DLK1, CDH18, G0S2, PRR22, NPFF, TLX1, RLN2, RGS5, SERPINB9, PHOX2B, INSM1, AP1M2, BST2, XAGE2, LUC7L3, ATP2B3, KRTCAP2, FOLR1, DYDC2, ESCO2, PTGDS, PRC1, TMCO1, ATP11C, ANXA1, ARHGEF6, CXCL5, MAP3K19, EFHB, MDK, CTSC, PALMD, PENK, FABP5, THUMPD2, SLC12A2, SOSTDC1, REEP5, CCDC39, TAC3, ALK, FOXJ1, ZC3H15, WFDC2, ABCA1, RUNX3, IFITM3, MTDH, TCEA3, GSTP1, TIMP3, ALCAM, ZBTB7A, GRIA2, CHRD, POLR2L, SCG5, SYCE3, SFRP2, PHACTR2, TIE1, PIH1D2, GALNT6, ITGB1, KLF9, RAB11FIP1, HRK, FIBCD1, GHR, FAM133A, FAM81B, ASPM, KISS1R, ZFP36L1, TNC, CMTM8, TRMT10A, NPHP1, WFIKKN2, PLA2G2C, SPAG17, DNAI7, TRIM7, ZNF106, SFN, SERPINE2, IGFBP6, PLA2G7, ABCC2, NMU, H4C3, RBP7, MCF2L2, HS6ST3, GPNMB, OR7D2, SLC39A10, TNFSF10, IL32, CCNB1, ASPN, ID1, WLS, CCL2, TM4SF18, ARHGAP15, CFAP45, COL21A1, AMD1, TEX26, HES4, THSD7A, FAM133B, SYT4, HMGB1, PCDH18, CRYAB, ISL1, KCNJ13, SRGAP3, RFC1, CFAP298, PTH2, IL18, CALML4, TNNT2, COL17A1, EVI2B, GNRH1, PRSS35, PYROXD2, SLN, SERPINI1, GLIPR1, ADGRF5, C1QL1, IGFBP2, FMOD, APOC3, ADGRA2, NEUROD6, MAP9, TMEM200A, ZNF502, NMB, RAPGEF6, CENPU, CCNO, ANKRD1, MARCHF11, CNIH4, EN1, FAM216B, PCLAF, APOC1, RSPO2, CDC20, WDR93, MTRFR, LGALS3, MYL7, CCN3, ZBTB18, CD63, P4HA1, NKTR, POLN, ZNF773, LGALS2, EFCC1, PLLP, HIC1, MEIOB, PVALB, OGN, LMAN1, ANKRD18A, CALM1, CFAP221, UTRN, CP, COL3A1, ARPP21, HLA-A, MT-ND6, GUCY1A1, FOS, LOX, DDIT4, CRIP1, RARRES1, PKP2, SLFN11, EDN2, GOLGA6L10, BBOF1, PTPRC, COLEC12, PCDH10, HS3ST6, TRMT9B, TMIGD3, PITX2, PTN, CEMIP2, APOLD1, TYROBP, LMBRD2, IGFBP3, BNIP3, VSNL1, SLC39A12, STK17A, EGR2, VTCN1, EIF2S2, ADAMTS1, BMP3, SPRY4, DSC3, FAM111B, ARHGAP36, UACA, ZNF816, NME5, HOXB5, CFAP53, CIMAP3, PCDHB5, PRKCH, KIF18A, C5orf58, USP53, MICA, PDGFB, ADGRV1, CLU, CYP26A1, CALD1, ARID5B, OBI1, CALB1, TYMS, DYNLRB2, HOXC9, ATP1B1, SLIT2, COX4I2, PRR15, DIRAS3, ANGPTL3, MMP2, LAMP5, HOXC8, CLDN2, GPR65, ABCA4, BAMBI, S100B, C9orf85, SERPINH1, SPP1, COL6A1, CRABP1, DIAPH2, MMRN1, RPS8, SLC16A6, ANGPTL1, DNAI1, TGFBR3, A2M, RIMS2, SPARC, OXTR, PRAP1, SAP25, IGFBP7, HSPA6, LOXL1, FBLN1, MIF, CDH9, GNG11, IFI27L1, CPA4, CFAP210, PI15, TRABD2A, MKI67, HSPH1, PDIA3, FGFBP2, ITM2B, CYSTM1, CFAP300, B3GALT2, SELENOP, PHLDA2, TMC5, FYB2, ALB, ESAM, DRC5, SRGN, FYB1, DDX52, NTN5, VEGFA, SOX10, ATP6V0E1, PRSS27, CHRDL1, SMIM10, COL4A2, SLC7A8, MAOB, UBE2T, FGG, PROS1, ONECUT2, IRX3, CAPS, CCDC112, WDR62, HACD3, UBE2S, CTHRC1, RSPO3, SLC17A8, IGFBP5, PXDN, MAN1A1, HOXB2, ENG, LCP2, C2, TPR, NHLH2, ISG15, EBF3, LMX1A, GADD45B, YY2, AMBP, WBP4, C5AR1, PTTG1, NPY5R, TEX15, MIA, HOXC6, CLXN, SSPN, CNTN2, TUBB4B, GASK1B, RSPH1, LAMA2, GRWD1, CD302, TFRC, RORB, DNAAF4, C22orf15, FOXB1, PAXBP1, POSTN, FBXO43, LHX9, CLSPN, H2AC12, CHCHD10, CAV1, SPINT2, MAB21L2, COMT, DOCK10, TSPAN10, LBR, PDYN, CCDC125, CDH7, AMPD3, SYT1, H2BC15, ANGPTL2, NQO1, ARID4A, RSPO1, CMSS1, TGFBI, RNF125, COL12A1, ECSCR, C1QC, APOA2, MYRF, CALY, ENTPD3, TFAP2B, ANLN, AKAP14, CPVL, CCNB2, CST3, TMEM59, HSP90B1, UPF2, TMEM88, COBLL1, AHSG, SPEF2, APOE, NTRK2, YAF2, ASCL2, HSP90AA1, MAP7D3, ROBO3, TAC1, FXYD1, POLR3G, AFP, PPP1R36, PRPH, NNMT, BMP4, SYNE2, MT3, ATP6V0B, HERC5, EBF1, ATP1A2, SYNE1, CCN1, DAB2, C1QA, DNAJB1, EMP2, GNMT, HOXB8, DLL1, B2M, CXCL6, CASP4, SST, CD248, ZMYND10, MGST1, DDIT3, ELMOD1, MGST2, OSBPL1A, RHEBL1, CNTN6, APOA1, ZNF136, COL14A1, APOC2, S100A13, HMGB2, ITGB3BP, SOX18, DEFB1, CCDC181, SPOCK3, CTSS, H1-3, PCSK1N, IL33, PRDX4, PRDM8, SAXO4, AKAP5, ATAD5, CIRSR, RPL41, NSRP1, SLIT3, TMCC3, GPATCH11, TPX2, DCDC2, DBI, SULT1E1, DNAH7, CCDC160, CYBA, ZIC4, ENPP2, RSRC2, LUZP2, GPC3, SPINK1, SCG3, SLC22A17, SELENOS, TPBG, CYP2S1, IRX4, NUF2, ZC3H8, GPR22, H3Y1, CCDC34, CRH, CDC40, CIMIP1, ADM, RRP15, PLP1, SLC13A4, CRISPLD1, GJA4, NUFIP1, EFEMP1, SYNGR4, HMGCS1, ONECUT1, LHX1, FAM43B, VCAN, NCF1, DGKE, TPM1, RIT2, HMGCR, TFF1, TAGLN2, KRT15, CALCRL, CFAP299, S100A11, FOXP2, HTR5A, STMN1, KYNU, CKAP4, CA9, KIF9, SLC2A1, ADAM9, TNMD, IRF9, CKAP2, IKBIP, CD84, BTC, RMDN2, HMX1, ATOH7, GIMAP4, TTYH1, TOMM40L, MSX1, CFAP126, MT2A, RAD51AP1, CRISPLD2, LAMA4, KIT, H3C2, NPNT, STOML3, TMEM147, F13A1, NPTX2, GPM6A, CHL1, CLUL1, HOXB7, DDX46, NEFL, MAFB, PDGFRA, EGR1, SHOX2, LCN12, SERF2, GNRH2, CCN2, SLPI, OLFM1, PMP2, CDX2, LGALS1, C11orf97, KIF2C, PRL, RBP4, DHX36, TLX3, SPARCL1, RPRM, TFF3, PLAC9, LPL, NPPC, NKX2-1, SLC8B1, KPNA2, CHRDL2, TFAP2A, TNFRSF10C, PROCR, NEK5, KRT8, ITGB8, TLE4, L1TD1, CLEC14A, CENPK, CYP26B1, ERG, MYB, HPGD, DIPK2B, NFE2L3, RASSF3, RNMT, VSIR, FBN1, FABP7, ANKRD37, IL3RA, SGO2, ZFYVE16, TMBIM4, PCDHGB1, HEXIM1, MCAM, TRH, TMEM35B, ZFHX4, WDR38, CEBPZ, PAX7, TMEM117, SLCO2B1, RHOD, HAND1, NTN1, ERI2, AVPR1A, H1-2, COL6A3, CAST, CYP51A1, H2AC20, RGS4, CELF4, PCP4, PLK2, TPM2, SMC2, MORN5, CERKL, PSENEN, CCDC88A, PRNP, TPD52L1, CDKN3, GCC2, HTR2C, MAD2L1, WDPCP, COL4A1, PDPN, CLGN, VCAM1, PLA2R1, CCDC80, H3C8, SMIM5, SCN7A, CYTL1, POFUT3, GADD45G, MPZL2, GFAP, SULT1A2, ALOX5, KCNK15, IGF1, ADAMTSL3, EOMES, EIF5B, TRPM3, FCGR1A, BLM, TRMT13, TMEM51, SEL1L2, GABRP, TM4SF1, GLI2, ABHD2, CREG2, NOVA1, PCCA, LAMB1, LCP1, PACSIN1, TFPI2, RBM43, CEP55, SLC17A6, ZBTB20, RFX2, BBOX1, SERINC1, SYT6, AIF1, CA2, SFRP1, SPC25, TYW3, NUPR1, DDX24, H2AZ1, BGN, LAYN, H2AC11, SON, S100A14, ANXA2, CETN2, SCGB1A1, DDR2, UPF3B, DYNLL1, PCDH1, CTXN3, PRP4K, SLC12A1, CLEC2B, HEYL, HSD17B2, RAD50, LMO7, PUM3, NUSAP1, NDNF, DCN, IL1R1, PRSS8, CD4, EDNRB, P4HTM, SLC28A3, CENPE, CFAP276, INTS6, CPE, KCNK1, CALB2, TTF1, SERPINE1, CIMIP6, SLC2A12, ARHGAP29, CD55, NUCB2, TTK, PAQR8, CFAP144, TCF24, LRRC32, ECEL1, CNTNAP2, ID3, GSTA1, CWF19L2, CDKN1C, CROT, PON2, EPCIP, VIM, NHLH1, NPC2, MIS18BP1, CCK, KRT19, FGFR3, PRSS23, SERPINA1, LRRC17, TNFAIP8, PRRX2, CCL18, SPON1, GPR183, DNAJC15, SLC19A1, PMCH, TNNC1, CASP8, PTGS2, PTF1A, PFKFB2, CA4, ERMN, FN1, PLS3, OCLN, PCDH9, DKK2, RTN1, SOX4, CCDC25, HOXA5, CFAP107, SULF1, TAGLN, MESD, ARL4A, TMEM205, GPR17, MIA2, AHI1, COL6A2, CLDN3, PDE1A, ACTG2, CAVIN2, CYP1A1, FBLN2, KTN1, CLIC6, CXCL12, VIP, ID2, XKR8, RPS26, GBP3, LCA5L, RELN, FAM162A, VGLL1, GATA3, HOXB6, HOATZ, MT1F, KCNJ8, CWC25, RBP1, NGB, MAP3K4, SLC4A10, DDIAS, ADAM28, PLCG2, MSX2, ARC, PRKG1, CEP290, PLCB2, LY96, COL4A5, SULT1C2, RASSF9, RARRES2, TFPI, CCDC170, NHERF1, MMP1, COL7A1, MT1X, SHTN1, CCDC59, ADGRL4, PEG10, DIAPH3, FOXA1, COL15A1, CCDC18, SLC1A3, VPS54, OTUD1, THBS1, ITPKB, NID2, PIERCE1, MRPL1, TMEM190, TOP1, H2AC16, SPAG1, VCL, RND3, POU4F2, TSTD1, KCNK17, H1-4, NR2F1, CNNM1, GPM6B, LMO3, MT1G, PTHLH, HCRTR2, ATF3, GKAP1, GALNT12, ERICH1, FAM89A, CLEC2A, PDZRN4, CAPSL, SPIB, SPATS2L, AGT, VSIG4, PABPC5, BCAP29, MC4R, UPK3A, SLC4A5, C8orf34, CXCR4, LRRC34, STMN2, SMAD7, FGFBP3, MYL12A, CARD10, DKK1, ARHGAP26, TPPP3, CRYBB1, CSRP2, NOTUM, TYRP1, TRIM55, LARP7, CNTLN, FGF19, LOXL2, RGCC, ASCL1, ADGRG6, SPA17, COL18A1, DLGAP5, RAB37, HDX, MYL9, MBNL3, CCDC121, ARL6IP5, TCEAL5, S100A2, EDNRA, CLDN10, CCND1, SERPINF1, RBMS1, RGS16, EMP1, MOCOS, CFHR1, ACTA2, GLUD2, TOP2A, SPDL1, FGB, SCRG1, ICAM3, ESM1, TNFRSF12A, LDLRAD4, FABP1, GOLGA4, FST, C16orf89, MUSTN1, BRCA2, CRACDL, FSAF1, EPHA5, IFI16, UBE2C, APOD, TMBIM6, FILIP1, NPPA, KNL1, CSMD1, RBP2, SPTSSB, THBS3, PRND, GDF15, DSG2, SMC4, CD164, MFAP4, HRCT1, NGFR, ZNF229, CDK1, PLAG1, DNAH12, OSBPL6, CCDC146, GLIS3, LUM, FAM111A, GSTA3, MGP, BEAN1, CENPF, CENPW, IFIT3, PITX1, WSB1, CTSV, EMP3, NRP2, GJA1, KCNE2, MEF2C, CHRNA3, ITGA8, IGF2BP1, MNS1, CD70, OLFML3, ATG14, PLTP, CELF1, APLP2, PCDHB4, H1-5, ADAMTS3, LXN, NEXN, S100A10, IQGAP2, FRZB, SPMIP6, HMGN5, AKAP9, SEPTIN7, HMMR, DRD4, SH2D5, LRRIQ1, MAL, IFITM2, MCTP1, DNAAF11, CARNMT1, AOPEP, CKS2, TAX1BP1, MT1E, CRABP2, CARTPT, CLDN1, ESF1, MTBP, SQLE, ARL6IP1, CLEC12A, ROPN1L, HES1, TGFBR2, RFX4, RNASE1, KCNJ2, DRC12, NPR3, DDX18, MATN2, IER3, CFAP43, MCF2L, PPIC, NDUFAF2, SAT1, SLC16A10, GNG12, MME, RIBC1, COIL, CHMP4C, CCL14, MGAT4C, CXCL14, KRT17, CFAP95, CFH, CACNA1I, SRBD1, SSH3, HES5, PRLR, UTS2, P2RX3, TIMM8A, HOXC5, ICAM2, ADHFE1, ISLR, KIF20B, PECAM1, SOD3, FILIP1L, PBK, GMNN, TMSB4X, CXADR, HSPA5, HES6, COL1A2, TCF21, HS3ST3A1, SPINK5, ADCYAP1, AQP1, TBX2, JAG1, SPATA17

Column: ADVS-11-2304421-s012.xlsx-C3_vs_C4_vs_C7_vs_C8-TF
Genes (147): DMRT3, ERG, ZBTB16, PRRX2, CD59, HOXB8, LHX1, SPR, GSC, ZNF461, DDIT3, ZNF773, TIMM8A, NFE2L3, ZNF568, ZNF41, NR4A2, MAFB, ALX1, RBMS1, TCF21, ARID5B, ZNF341, GATA6, HES6, GLI2, CEBPZ, SOX4, ID1, ETS1, IRX4, HOXC5, STAT4, GRHL1, SOX18, FOS, FGF19, PRDM16, TFAP2A, DMRT1, ZNF717, SMARCA1, RFX2, ZBTB14, LHX9, MYLK, CEBPD, SNAI1, PITX2, ZNF165, ASCL2, ELF3, RREB1, HOXC8, EGR2, NR3C2, SHOX2, NHLH1, CDX2, ZNF83, RUNX3, SOX10, PRNP, HOXC6, HMX1, ZNF37A, HAND1, ONECUT3, SMAD7, ZNF226, YOD1, HOXC9, HIC1, MXD1, TRIB3, MYRF, TP53, ZNF502, DAB2, ZNF182, MCTP2, SPIB, PHLDA2, NKX2-1, HOXB9, HOXB6, ZNF829, EBF2, IRF6, ZSCAN20, PHOX2B, PITX1, KLF6, ZNF101, ANXA1, CCDC25, ZNF57, PAX7, SOD1, DNAJC21, ZNF816, MSX1, HOXA9, FOXJ1, RUNX2, ZNF674, EBF3, MEF2A, HLF, RARB, NHLH2, ZNF577, ONECUT2, HDX, BCLAF1, ZNF283, GATA3, TLX1, LMX1A, PLAG1, GBX2, ZSCAN29, ATF3, HOXB5, TWIST2, ZNF30, TFAP2B, ZNF551, NKX6-1, TCF24, HEYL, HOXB7, CLOCK, GPAM, UQCRB, EPAS1, ZNF675, SOHLH2, PUM3, IRF9, LUZP2, CPEB1, HTATIP2, ZIC4, HOXA5, ZNF468, HSPA5

Column: ADVS-11-2304421-s012.xlsx-C3_vs_C4_vs_C7_vs_C8-target
Genes (1582): CCL18, EMB, F5, ZDHHC20, MNS1, GTF3C3, LMAN1, HKDC1, TMEM14B, CAPSL, SYT1, TNNC1, CHMP2B, HMMR, KRTCAP2, TCF24, DPP7, C16orf89, MORN2, SLC25A35, ZNF41, RPS27L, IGF1, HRCT1, LUZP2, CLIC6, IFI27L1, CFAP52, VCL, CLCN2, KCNJ2, AMBP, NDNF, EMP2, COL15A1, CDHR1, SOD1, EFEMP1, TRIM6, CYSLTR1, ERICH5, PDZRN4, CRYBB2, EPSTI1, MIA, RBP4, RHOD, SEC62, BLNK, IL13RA2, TMEM161A, TMEM59, GSTA1, RASSF6, LAYN, ALOX5, LARP4B, POSTN, FAM81B, CHCHD10, PROSER2, FAT1, SYTL5, POLQ, PHYHIP, NPPA, GJA1, LNX2, KLHL3, COL3A1, ADCY4, LOX, SULF1, PLS3, PRKCH, FLT4, CA2, TBC1D8B, POLR2L, TSHZ2, ADM, TFF1, DDX60, CNTN2, SNX9, CCT6B, FBLIM1, UTRN, PROCR, ESF1, HOXB6, STIM2, STUM, TMBIM6, CCDC34, FAIM, CXCL6, VKORC1, SLC26A1, MFNG, PFKFB2, ACTA2, ANKMY1, NEMP2, CFAP276, RPRM, ABCC2, CFAP418, LIN54, RASSF8, MAP3K19, EPB41L5, CCPG1, ATP2B3, ITGA8, SLC2A1, CRH, SPAG17, PTPRN, TRMT9B, DSG2, CFAP299, GPR61, SAT1, HYAL1, NSRP1, SEL1L2, PLA2R1, SCG3, HGF, ANGPT2, CALHM6, PLAT, COX7C, SMLR1, RAD51AP1, MMP24OS, FAM216B, CPXM2, ATAD2, GLB1, MTDH, CRABP2, HSD17B2, GSTA3, RUNX3, PSENEN, PTCHD1, IGFBP5, PLPP5, CAB39L, GNRH1, HSP90B1, COL17A1, KCNQ3, COL1A1, PRKN, PRNP, APOE, ZNFX1, PRLR, HOXA9, LMAN2, MGST2, FABP4, UPF2, OXSR1, PRSS23, TEKT1, ZBTB16, KCNK1, FRMD3, ZC3H15, FRMD4B, MC4R, GSTM3, SMIM18, R3HCC1L, DCN, VPS54, THY1, SLC34A2, SLC9A9, HAND1, TSPO, FGFR2, DDX24, COX4I2, ASTN2, ADAMTS17, GALNT18, COL1A2, PLA2G2C, STAR, DCDC2, CIRSR, RAD54B, IQCC, NDUFA1, PYCARD, CAV1, SHOX2, C1QA, ANLN, CALM1, PCCA, FZD1, GPLD1, AKAP14, PRSS12, SEC31B, DYNLRB2, MAP9, HPD, ERI2, DFFB, THBS3, MYO1D, ANGPTL3, ALDH1A3, NR4A2, MAL, TIE1, ARHGAP26, RARRES2, C2orf42, MYL9, FBXO10, ZNF587B, RSPO1, SLC25A42, MMP9, GALNT1, TFAP2B, SLC38A6, ONECUT2, OCIAD2, SPARC, RNASE1, HTR5A, PTGS2, EVI2B, DRC7, CIMIP2B, SLC16A6, TRDN, CAVIN2, CENPE, APOC1, USP20, ZDBF2, EREG, CCDC7, NOMO2, LRGUK, EDEM3, TYRP1, IQSEC3, CD93, DARS2, PCSK1N, CLDN5, MMEL1, OMG, TEX29, VIP, SH2D5, MMP7, PCDH20, AKAP19, CCDC150, DLG2, USP27X, P4HTM, TMSB4X, SEL1L, COL6A3, CRYBB1, NPC2, DDX21, FKBP11, ITGB7, MIF, TNMD, CLDN4, OTUD1, CUTA, NHLRC4, CFD, NOVA1, ARL6IP1, CALB1, MCF2, TMCO1, NUAK2, DPY30, LGALS3, SCN1A, CACNA2D1, CNTN6, SMPDL3B, CNTNAP3, CXCL10, TRPC6, AFF1, SERF2, RSPO2, NNMT, KRT8, PLA2G2A, RLN2, AFG2A, KCNJ8, PRDX1, APOC2, ARHGEF18, CACHD1, CALCRL, LST1, CD72, SYNM, MXD1, TMEM45B, CXCR4, GSC, ATP6V0B, AP1M2, FLT3LG, COL6A2, RIT2, KCNE2, WFDC2, TUFT1, PYGM, DYNLT4, HLA-B, TNFRSF10D, DERL3, MFAP2, PLA2G7, SAMD11, RFC1, STING1, LYZL4, CCDC171, TMEM214, CPT2, CHL1, TNNT2, CENPW, AKAIN1, INPP5F, MAB21L2, SMARCA1, CD59, BEX5, TP53, GNRH2, SAP25, MCTP2, SNRK, DNAH12, PABIR3, WNT6, S100A14, EFCAB14, PPIC, LSG1, SMIM1, GPER1, TTC31, ODAD2, CSPP1, DSC2, FERRY3, WIF1, THEMIS2, ANKRD49, SPRY4, ANKRD66, PDPN, ANO7, CCDC62, WNT10B, C22orf15, RDH5, KRT19, PTGDS, MICAL2, OGFRL1, SCIN, PCDH1, BSG, SERPINF1, SLC44A3, ZNF182, SIL1, COLEC12, GGACT, ROPN1L, CEPT1, SRGN, SLC35A5, FBLN1, MT1E, ITGB3BP, SOX4, IGFBP2, ULBP3, EPCIP, ETS1, FIBCD1, CCDC190, GPRC5C, TPBG, CHRDL2, ENTPD3, ZNF283, EPOP, GBX2, EMP1, GLRA3, MT-CO1, CARTPT, LHX1, TENM1, ERP27, ADAMTSL4, CA4, GATA6, CKAP4, KNL1, AQP1, CEBPD, FSTL1, FOS, AQP3, PDZD2, MRLN, PTPN14, CATSPERD, DIO3, PRAP1, TNFRSF19, PRL, IFI16, ATP6V0E1, DYNLT5, GBP3, CASP8, ENG, SNAI1, TMTC2, TCTN1, ABHD2, TWIST2, IL32, UNC5B, PLAG1, XCL1, ANGPTL5, SPRR2F, GPR150, ZMYND10, NGB, MFAP4, NHERF1, GPR22, GSTP1, CETN2, PCDHA6, RSPO3, APOL4, CREG2, TRIM7, SLC1A3, C1orf141, CIBAR2, CLGN, HOXA5, ACKR3, TPPP3, KLHDC8B, ITGB1, LMBRD2, OXTR, FUCA1, STMN2, CFAP210, MLF1, FILIP1L, LRRN3, NPTX1, MAPKBP1, PTHLH, TM4SF1, COL5A3, MESD, CFAP45, PTPRZ1, SLC12A1, SREK1IP1, DAB2, SERTM1, ALX1, CNPY2, SERTAD4, PRP4K, NPW, DNM3, SPMIP6, NPY, SPOCK3, CDC42EP2, G0S2, TSTD1, ALK, WDR38, CRISPLD2, NFKBIZ, CLEC14A, COL5A1, LGALS2, PPP1R42, FOLR1, COL4A2, FABP1, CYBA, CIMAP1B, PHLDB2, SERPINB1, TFAP2A, ITGA1, CTHRC1, GOLGA8H, SLC7A8, ABRAXAS1, ATP5IF1, PLAC9, ZNF280D, VEGFD, SLC12A7, ARID5B, HS3ST6, NQO1, TLR4, SYNE1, ADAM28, ZIC4, TEK, TRMT10A, ICAM2, CCDC181, CNIH4, CXCL14, CALR, ADAMTS1, COXFA4L2, TMEM132B, VTCN1, TTR, RBP1, CENPF, PSAP, ZDHHC7, KCNK17, TGFBI, DKK1, SCG2, POU2AF3, EDNRA, SAXO4, STK32A, SNTB2, OSGEP, REEP5, RBBP8, SMOC2, RASIP1, RNMT, FXYD1, HOXB5, SOSTDC1, COXFA4, CDH9, KANK2, NR3C2, THBD, RUNX2, CD9, GCC2, AIF1, LCP2, TEX15, ERLEC1, PRKCE, STK36, PCDHB4, MFAP3L, DDR2, PUS1, IKBIP, RREB1, CTSO, ASB6, MDK, CLTRN, KCNK15, NPHP1, RRP15, TFPI, TMEM98, MAB21L1, CALML4, IPCEF1, RHOF, CPA4, PPP1R21, GHR, ERMP1, CFDP1, POLA2, GDF10, SLC2A12, HSPA5, DNAJC15, CP, PLXND1, HRH2, VSIR, C9orf85, SH3KBP1, GMPR, CFAP43, MAN1A1, LEAP2, FGF19, CFAP251, ZNF474, CDH5, ACTG2, SLC4A5, ZBTB14, NHLH2, OLFML3, ARMC9, JAK1, C6orf58, ERAP1, MAP10, TLN2, PPIB, FLCN, GRAMD2B, MFSD2A, NPFF, TIMP1, CA9, IFITM3, TSPAN19, LAMA4, LMX1A, SERPINB9, TSLP, RPL41, ZNF83, GPR183, ENPEP, DRC2, TIMM8A, DYNC2LI1, H2AJ, CYP2S1, BCAM, CRIP1, KIRREL2, RGS5, TEX14, SERPINA1, RIBC1, TMEM14C, HERC5, SERPINE2, MARCHF10, CRYAB, DEPDC1, ZNF674, MYH7, TUBB4B, P4HA1, TMEM200A, DMRT1, PPP1R16B, HOATZ, GAL3ST4, PXDN, CARD16, CCDC60, BAIAP2L2, CLN5, EMILIN3, ESM1, RTBDN, CXCL8, UPRT, THBS1, NPY1R, GPC3, CERKL, GDF9, ONECUT3, CD44, NUFIP1, ALB, MGAT4C, ZC3H8, GRHL1, PCDHGB4, EGR2, REXO2, SPATA17, SKIDA1, TMEM35B, TRIM55, CYP1B1, GALNT6, HOXC6, SOX18, S100A10, IL6ST, CMYA5, COL18A1, LAMA2, ESCO2, CTSC, ITPR1, RBP2, ZNF165, SLC28A3, KLF6, GPAM, ALDH3B1, C1QL3, ARL4A, ZFYVE16, KANTR, C1orf53, OVGP1, FAM111A, SMAD7, DEFB1, MAP7, NTS, EEF1B2, METTL25, HPCAL4, PTH2, CSMD1, IGFBP7, GALNTL6, RBM26, CCNE2, HSD17B6, APOB, COLQ, ATP2C1, TOP2A, STOML3, CALB2, MAP3K3, CES4A, GPRC5A, FILIP1, TMCC3, ASPM, CCL4, CCDC160, SPICE1, CDH8, TTF2, CFAP97, AFP, GBP1, WLS, SPEF2, PRKG1, VCAN, ZNF57, MOCS1, ZNF717, SLN, CLDN7, ID1, CCN2, GK5, GGT5, PHLDA2, TAGLN, MCTP1, SNCG, PTN, COX7B, ZNF577, CDH13, TMEM190, MIS18BP1, HS3ST1, BMP2, COL11A1, RND3, SEPSECS, S100A2, NFE2L3, B2M, IFT22, ZNF461, GJA4, TTF1, COMT, UPK3A, SPIN2A, CDKL1, HRH1, TMEM205, C7orf57, CLXN, SYT4, KCNJ13, SPP1, TMBIM4, FOXJ1, SLC17A8, STARD13, DNAH6, PDGFRA, SGMS2, HOXB7, TM4SF18, ZFAT, NENF, XKR8, DPM3, CIMIP1, HLA-A, NHLH1, MICU3, LRP2BP, STXBP5, TNFAIP8, CD4, ISLR, ARL6IP5, ZNF226, ITGA6, NEK5, TAGLN3, ENPP2, C7, APOD, POMC, ARHGEF28, FYCO1, GABRP, OSBPL1A, FAM162B, STXBP2, NMU, LRRC17, ZSCAN29, NUPR1, SLC12A6, GUCY1A2, ZC3H12B, ANXA2, DLK1, ADGRF5, RGR, FLT1, ATP5MC3, HBQ1, ZNF341, ABCA1, DIRAS3, RTN1, C5AR1, SDC2, SPARCL1, RUVBL2, SLIT2, TGFBR3, STPG1, UBE2O, DNAAF11, ADAM9, ANKS1B, CIMAP3, RRBP1, COCH, SLC30A10, COL12A1, MATN2, ANKUB1, TMEM117, ELF3, BCLAF1, TNFSF10, FREM2, CNKSR3, MT2A, CDH7, JADE3, ATP1A2, LGI1, KRTCAP3, ADAM12, ECEL1, SERPINI1, BLTP3A, LRRC32, RPN2, B3GNT8, SLC51B, CRTAC1, ZFPM2, DDX18, CFAP144, CBLN1, TBK1, LAMP5, HACD3, SYCE3, FUOM, CD74, TRPM3, CDC40, GNG5, PNOC, HOXB8, MID2, PGAP3, CCNL1, B3GLCT, SCRG1, NCF1, CFAP107, SPAG6, CA12, LAMB1, HELLS, PRSS8, CCN1, TMEM147, C1QTNF2, ARL9, LCN2, SPTSSB, BBOX1, GLI2, HSPA6, COL5A2, ID3, NT5E, NKX2-1, INAVA, GADD45G, SLC4A10, ROBO4, SLC13A4, CFAP300, ABTB3, SKOR1, SLFN11, TMEM88, ATP1B1, ANKRD37, OCLN, DDIT3, SPPL2A, TNFRSF10C, MICOS10, GIMAP4, GPRASP1, ECSCR, C11orf16, WFIKKN2, CTXN3, NID2, GNG12, TPM2, TMEM179B, DDX59, CASP4, ZNF568, FMOD, HEYL, PRPH, RGS16, HOGA1, CTSS, ZNF862, NPNT, FARP2, EIF4E1B, SLC39A12, SGO2, PTPRE, CES3, MT1F, FST, GLIPR1, IFI6, ANXA1, CMKLR2, YPEL4, MMP23B, CDH3, CDC20B, DCDC1, MPPE1, GPX7, MRC2, ARAP2, ATG14, MT-ND6, PDGFB, MEF2A, CFAP126, CNFN, SPA17, GADD45B, SCG5, LTB, UBAP1L, MAGI2, ARHGAP29, DNAAF6, NME5, ITM2B, SLC10A7, CYSTM1, COL21A1, APOA1, PAX7, HRK, STK4, DKK2, SRPX2, GDF15, HIC1, IFI30, GRM7, MMRN1, PIGBOS1, TCP10L, MMP2, PHKA2, EHBP1L1, SGMS1, SLC19A1, BRCA2, SERPINA5, CLDN2, TAC4, IRF9, CLEC12A, MCM9, LAPTM4A, CIMIP6, DPT, PMCH, HOXC5, ABCC9, TM7SF2, CCNO, TNN, ZGLP1, KHDC1L, ESAM, PSORS1C1, EBF2, LHX9, KRT17, PEG10, CD63, CHST1, C5orf58, HSP90AA1, URAD, CCDC146, CH25H, CXorf38, FGD6, HMGCS2, AHSG, LRRC34, MRE11, CALU, ZNF675, CLDN10, HES6, OR7D2, GJD3, BEAN1, MICA, BGN, IRX4, ADGRL4, CFAP298, CRNKL1, SATB2, IL1R1, NMB, GPR88, CEMIP2, S100A11, LCP1, KBTBD8, NCAPH, FBLN2, MYRF, C5orf46, MGP, COL23A1, ZCWPW2, LAMC2, CD164, SLC12A2, RARRES1, AMOT, GPR153, ATF3, EOGT, IGFBP3, CD302, CYTL1, ROBO3, PALMD, ARAP3, NEK11, CPVL, COL6A1, CYP1A1, MDGA2, MYCBP, ITGA9, FRZB, CLMP, COBLL1, MMRN2, IL3RA, FSAF1, TAC3, CALY, ENKUR, FBXO43, SERPINE1, SPRY3, ZNF106, TTC36, PIERCE1, KLHDC1, SLC16A12, IFI27, DYDC2, L1TD1, HSPE1, HLF, CSNK2A3, SYNE2, NRP2, DNAH9, FRA10AC1, ZNF773, HCRTR2, PECAM1, ERMN, SPATS2L, LARP7, CXCL5, MATN1, BEX3, NKX6-1, C1orf162, SLC26A6, MCAM, CASP1, SLC5A3, CCDC191, IRF6, ITM2A, ADGRG6, RARB, MT1G, TRMT6, LRRIQ1, CCND1, DRD4, PLA2G3, UQCRB, AQP4, RELN, CCDC121, APOC3, CALD1, RHEBL1, CCDC25, PITX2, CUBN, BMP4, CHST15, CST3, SMIM5, C17orf113, LOXL2, TLX1, SPIB, PLD3, SYNGR1, NGFR, SCN7A, SPR, HACD4, TMEM107, ITSN2, FAM133B, BST2, COL14A1, APOL2, VGLL1, TYROBP, PDK4, SPINT2, FGFR4, APH1B, IER3, KRT15, PDIA3, COL4A5, SLC17A7, MIPEP, DIAPH2, LGALS1, SLC35F5, KIF25, BAMBI, CCDC175, ADCYAP1, PHOX2B, ERG, SOHLH2, BTC, NPB, SELENOP, LRRC9, RGCC, KCNH8, CDX2, RLN1, MME, FAM162A, SST, TMT1A, MYCT1, MORN5, ATP11C, SWT1, MRPS6, GPR34, JARID2, LUM, DDX10, IGFBP6, KCNE4, ALDH3A2, PKP2, KISS1R, SELENOS, RBMS1, PAQR6, HPGD, BMP6, SOX10, TAC1, NTM, HOXC9, GNB1L, LYRM7, RSPH1, MPC1, UACA, PRRG2, MYLK, CEBPZ, PIH1D2, SAMHD1, PLCL1, TEX46, S100A9, SPON1, MPZL2, ZNF37A, CCK, CEP162, MSX1, CHST10, ADGB, COX6A1, ARMC3, C1QL2, CMTM5, HSBP1, NEFM, CCDC80, CCDC144A, ACTN1, ERMARD, SLPI, INO80, CLU, ZFHX4, GNS, FGB, CLDN1, ARHGAP15, ARPP21, PTPRC, DRD2, PROS1, LTN1, FBXO48, TYW3, TSNAXIP1, MSMP, PLAU, CEP290, RGS8, FABP5, TMEM132D, VRK2, KYNU, AKAP9, RNF144A, TNFAIP6, GPNMB, BLM, DNAJC21, FGG, ZNF101, TOP1MT, SSR4, CLOCK, NPR3, CD84, GFAP, AVPR1A, CWF19L2, SLC2A3, MAFB, GAPVD1, RAB11FIP1, COL4A1, DPH6, RBP7, MMP1, TFPI2, FBN1, TIMP3, SVIL, TGFB1, FUCA2, C11orf97, PUM3, TRIB3, AP1S2, PRDM16, PODNL1, PCDH12, EMC7, ZNF468, ZSCAN20, EPAS1, H3Y1, EYA1, OLFM1, NUCB2, FAM217B, TCEAL5, SLC5A12, SLC22A17, DTX3L, DSC3, F8, SMIM10, TUSC3, SOD3, SVEP1, HDX, KIF9, ORMDL2, ANGPTL2, CTSV, CD46, UQCR11, DMGDH, ZNF502, RASGEF1C, MACROD2, HTR2C, SPANXB1, PRRX2, C1QTNF3, SCML4, CSGALNACT1, COX6C, CKMT1A, SELENOM, ZNF829, PLIN2, SLIT3, DIPK2B, PRSS35, SCGN, GJB2, ASPN, SYT6, PARM1, ADGRA2, YOD1, SLC26A7, TOP1, DNAAF4, POTEE, TPD52L1, SAXO5, PNMA8C, CXCL12, IGFL2, DEPDC4, SLC16A10, SLC25A19, COX8A, PERP, TACR3, TEX26, FN1, ASCL2, A2M, ABCA4, FCGRT, AGR3, FBXO2, JADE1, CDKN1C, TPP1, ANKRD1, ZNF816, ICAM3, VGLL3, CAPS, SPINK1, ITPR2, PPDPFL, CLSPN, MUC16, ARHGAP17, PRSS27, RAD18, SSPN, NECAB1, FREM1, IQGAP1, GATA3, C1orf35, DNAJC1, CRABP1, HMX1, KIF24, SERPINH1, STAT4, CCDC47, TCF21, GOLGB1, ISM2, AREG, CFAP90, DNAI7, CDO1, SULT1E1, RASSF10, GSTA2, SFN, PHF11, F11R, TRPM8, DNALI1, ZNF551, GRAMD1B, GOLGA4, CFH, PCP4, PRDX4, DDX46, MYL12A, SYNGR4, C21orf91, TLCD4, SFRP2, IFITM2, CKLF, MIA2, AKAP5, HSPB1, DMRT3, GABRG3, GNG11, FRMPD2, SCGB1A1, SLCO1B3, NRN1, ADORA3, GSTK1, HOXC8, CRHBP, CRLF1, EMP3, SELENOW, S100A8, CCL2, ABI3BP, HOXB9, ATRAID, GPX8, TSPAN10, OGN, TRH, RFX2, PLA2G4C, THUMPD2, FAM133A, VAT1L, DPYS, DIAPH3, DYNC2H1, PLTP, CYP3A5, EBF3, PCDH18, APLP2, TRIM56, PRND, HTATIP2, GALNT12, TNC, GPATCH11, CFAP95, CLYBL, APOA2, TPM1, TP53AIP1, GRIN3A, PITX1, CFAP53, TMEM139, LOXL1, ZNF30, CCL14, EVA1B, EIF5B, TNFRSF12A, LXN, CPEB1, TACR1, KTN1, GPR37, STAMBPL1, ARHGEF10, LGMN, RHOBTB2, PCDHB5, SOST, ORAI1, MTBP

Column: ADVS-11-2304421-s004.xls-Table_8-Genes_change_between_st-Unnamed_0; ADVS-11-2304421-s004.xls-Table_8-Genes_change_between_st-feature_id
Genes (27): VIM, MIF, RPS8, GSTP1, DYNLL1, STMN1, SERF2, RTN1, FABP5, TMSB4X, TTR, H2AZ1, H4C3, GPM6A, PTN, SOX4, IGFBP2, HSP90AA1, PLCG2, CALM1, STMN2, RPS26, FABP7, RPS27L, RPL41, HMGB1, PCSK1N

Column: ADVS-11-2304421-s001.xlsx-Sheet1-Antibody
Genes (13): SOX2, FOXG1, GFAP, ISL1, FOXA2, AQP4, DLG4, MAP2, GAD1, VIM, LMX1A, SOX9, PAX6

Column: ADVS-11-2304421-s001.xlsx-Sheet1-Antibody_1
Genes (8): SLC1A3, ANPEP, ANGPT1, TH, FABP7, BCL11B, PECAM1, ALDH1L1

Column: ADVS-11-2304421-s014.xlsx-Sheet1-Gene
Genes (20): PAX6, SATB2, SOX2, ALDH1L1, EMX2, SLC17A7, VIM, FABP7, SOX9, EMX1, GAPDH, GFAP, AQP4, MAP2, TBR1, FOXG1, EOMES, BCL11B, SOX10, SLC1A3

Column: ADVS-11-2304421-s014.xlsx-Sheet1-Gene_1
Genes (18): DLG4, GAD1, IGFBP7, DLX5, PDGFRB, DLX1, OTX1, ISL1, VEGFA, HIF1A, PDK3, CHAT, EGLN3, THY1, ETNPPL, GAD2, LHX6, SHH
